Paper: PMC11949041
Gene lists read by software from the paper's tables and supplementary files (Rummagene). Names were converted to human gene symbols, whatever the organism studied; row order is not kept.

Column: jciinsight-10-184935-s130.pdf-2-Gene
Genes (6): ATF4, C3, CFH, C5, C3AR1, CCL2

Column: jciinsight-10-184935-s130.pdf-3-Hgnc_symbol
Genes (38): NID1, VCAN, COL5A1, COL1A2, HP, COXFA4L2, CA9, ISLR, PTGIS, COL4A1, CD248, CP, TMEM100, MMP7, ADH1B, DCN, FBLN2, ENPP2, KLRD1, FIBIN, IGFBP5, NDRG1, KCNB1, COL6A3, CHRD, NLRP6, ROS1, COL3A1, ADAMTS2, DEPP1, RNF112, EFEMP1, NR4A1, MMP2, ASB4, PXDN, CXCL8, TRPM8

Column: jciinsight-10-184935-s130.pdf-4-BGN
Genes (39): STAC2, SLC2A3, CD36, COL1A1, GALNT15, SDS, SERPING1, DAAM2, CD14, C4A, STC1, AGT, NFATC4, RIPOR2, NLRP1, IL6, MAFB, HIF3A, C4B, WNT6, IFITM1, ALOX15B, ZNF467, TIE1, NOX5, ABCA6, PGC, PLIN2, CRYM, LOX, TP63, ANPEP, FOXJ1, LGALS12, EGR2, WFDC3, SYNPO2, SERPINA1, SERPINA5

Column: jciinsight-10-184935-s130.pdf-5-LINC02577
Genes (16): NUPR1, PCSK9, C3, MYCBPAP, LRP1, PTGS2, C1S, CDK5R2, CYTH4, NR4A2, ACKR3, EDN2, SULT1B1, TOGARAM2, FBN1, COL4A2

Column: jciinsight-10-184935-s130.pdf-6-Hgnc_symbol
Genes (38): CRISPLD2, HIF3A, MYLK3, ITGB4, ADAMTS14, SAA1, GGT5, CDH16, C3, NOG, TNS4, COL15A1, TSC22D3, CCL20, HTRA1, DDIT4, SLPI, RRAD, LRRC4, NPR3, KRT81, KRT86, ABCC3, DMBT1, DHRS3, RHEX, AP3B2, SUSD2, RAB3C, EDN2, PPARGC1A, FPR1, PTGES, SLC26A2, SCNN1A, XKR4, ANGPTL4, PDE3A

Column: jciinsight-10-184935-s130.pdf-7-COL5A1
Genes (42): ID3, DNAH7, DEPTOR, GCNT1, PRODH, CPEB4, PDE6A, MT1X, PLEKHG6, IL1R1, BIRC3, NUPR1, PRLR, SLC1A3, CEBPD, ASS1, NRCAM, AREG, HHIPL2, SMAD6, CNR1, SHISA9, KLF9, IRS2, ALPP, IGFBP4, BEST1, PDE4D, TGFBR1, SLC16A12, MAP2, GDF6, TFCP2L1, SAMD11, NEBL, STRA6, DGKI, EFEMP1, FKBP5, PER1, KCNIP3, KCNG2

Column: jciinsight-10-184935-s130.pdf-8-PTK2B
Genes (16): RASD1, INHBE, GJA5, CHAD, EPAS1, GUCY1A2, CES4A, KLF15, H2BC21, EYA4, KCNG1, ADPRHL1, SH2D6, PRR5L, THRB, ALDH3B1

Column: jciinsight-10-184935-s130.pdf-9-Protein
Genes (32): BABAM1, FGF2, HLA-DQA1, YBX1, RPS6KB1, SERPINE1, MYH9, EIF4E, MAP2K1, SRC, EPHA2, UVRAG, ACSL1, ERBB2, GLS, PXN, MLKL, KDR, WWTR1, POLG, MUC1, PTPN11, ARHGAP45, CASP7, AKT2, EIF4G1, ATG3, EGFR, RBM15, MSI2, GZMB, PMS2

Column: jciinsight-10-184935-s130.pdf-10-BIRC3
Genes (37): PTGS2, ZAP70, SNAI1, LCN2, SOX7, RPA2, GAB2, HSPB1, CANX, ERBB2, FANCD2, GRB2, PRKAR1A, SIRPA, SGK1, PAK4, RIPK3, PTCH1, RAD51, PKMYT1, RAB11FIP1, FOXO3, KIT, MACC1, DDR1, MMP2, H2AX, STING1, EZH2, AMBRA1, BECN1, CHEK1, TRIM24, SRC, GLI3, E2F1, NR3C1
